Source: Rummagene, which extracts columns of genes from supplementary tables. Genes are given as human symbols even where the study used another organism, and not in the table's order.

Genes (26): BRCA1, CANX, CHRNB4, FXR2, ITGB1, KIFBP, MAD2L1, NME2, PABPC1, PIK3R1, PLD2, PRKCZ, RAD51, SDHB, SIAH1, SRC, SRF, SUFU, TJP1, TNK2, TRAF2, TRIP13, UNC119, VCL, XRCC6, ZBTB16
Column: 41388_2020_1372_MOESM2_ESM.xlsx-DyNeMo_result-protein_hub_geneid
Caption: To select candidates for in vivo shRNA screens we applied DyNeMo [2**1**]  Table S1

Genes (372): ABCC2, ABCD3, ABCD4, ABI2, ACD, ACER3, ACOX1, ADAM15, ADAM17, ADRB3, AFF4, AHSA1, AKT3, AMOTL2, ANKRD24, ANKS1B, ANTXR1, AP1M1, AP2M1, ARAP1, ARHGAP1, ARL11, ARL6IP1, ARR3, ATP13A3, ATP5F1B, AXL, BACH1, BAG1, BAHD1, BBS5, BCL6, BIRC3, BIRC6, BKGD, BRAP, BRD7, BRIP1, BRIX1, BRME1, BSG, BTRC, BUD13, CACYBP, CAD, CALML5, CBS, CBX2, CCDC6, CCDC85B, CCNA2, CCND1, CD19, CD247, CD27, CD3E, CD4, CD40, CD53, CD81, CDCA3, CDK20, CDKN3, CEP70, CES1, CETN3, CHAD, CHAF1B, CHEK2, CHRNA2, CHRNA3, CHRNA4, CHRNA5, CIDEA, CIDEC, CIRBP, CKMT2, CLDN11, CLDN4, CLDN5, CLMB, CLSPN, CLTC, CNOT7, COG8, COMT, COQ6, CORO2B, CPB1, CRIP2, CRLS1, CRMP1, CSF1R, CSTF3, CTBP2, CTLA4, CYFIP2, DAB1, DCP2, DCT, DDAH2, DDR2, DDX39A, DDX3X, DHX8, DIPK1B, DIS3L2, DLGAP5, DNTT, DOK2, DPEP1, DPM1, EDEM1, EGFR, EIF4E, EN1, ENKD1, EPHA2, EPHB2, FAM107A, FAM120B, FBF1, FBXO28, FCGR2A, FEN1, FEZ1, FGF19, FKBPL, FLNA, FUCA1, FYN, GAB3, GALT, GATA1, GFAP, GIPC1, GJA1, GJA8, GM2A, GORASP2, GRHPR, GRIN2B, GSE1, GSG1, GSN, GULP1, HARS1, HDHD3, HINFP, HIP1, HLA-DQA1, HNRNPDL, HOPX, HSCB, HSPA4, HSPB3, HYI, ICAM4, ID2, IKBIP, IKBKE, IKBKG, IL15RA, IL5RA, IL6, IL6R, IRF4, ISCU, ITFG2, ITGA10, ITGA11, ITPK1, ITSN1, JAK2, JAM2, JAM3, KAT2A, KCTD4, KHDRBS3, KIAA1217, KIF22, KIF5C, KIFAP3, KIFBP, KIFC1, LAP3, LCMT1, LGALS3BP, LMBR1L, LMO4, LNX1, LOXL4, LRRN2, LSM2, LTBR, MAD1L1, MAD2L1BP, MAP3K3, MAP3K8, MAP4K5, MAPK9, MBL2, MBTPS1, MEAF6, MEAK7, MPZL1, MRE11, MRPL18, MRPS12, MTIF2, MTOR, MYLK, MYOCD, NAP1L1, NCF4, NCOA6, NCOR1, NDEL1, NFS1, NFYA, NHERF2, NIF3L1, NIT1, NME1, NME2, NME3, NME4, NOC4L, NOL10, NPHS1, NRAP, NTRK2, NUDT18, NUDT21, OLFM3, PAIP1, PAIP2, PAPSS1, PAPSS2, PBLD, PCBP1, PCBP3, PCNA, PDE4D, PDE6G, PEG3, PEX26, PFN1, PGAM2, PHF10, PIP5K1A, PLD3, PLPP2, POR, POU2AF1, POU2F1, POU2F2, PPP1R3C, PPP2CA, PRKAR2B, PRKCZ, PRKN, PRRX1, PSMA2, PSMB1, PTPN21, PXN, QPRT, QTRT1, RAB27A, RABGAP1, RAD50, RAD51B, RADIL, RBBP7, RBM3, RBPJ, RET, REV3L, RFC5, RFLNB, RGR, RGS12, RGS14, RIT2, RORA, RTCB, RTRAF, RUFY3, RUVBL2, RYR1, S100A4, SCFD1, SEL1L3, SELE, SEMA4G, SEPHS1, SEPSECS, SEZ6, SH3BP1, SH3PXD2A, SHB, SIAH2, SKAP1, SLC16A5, SLC25A28, SLC4A1, SLC52A3, SMARCB1, SMC1A, SNRPA, SORBS1, SPATA2, SPG21, SPHK1, SPOP, SRBD1, SRC, STAM, STAMBPL1, STX3, SURF4, SYNCRIP, SYNE1, SYP, TAB1, TBK1, TCEA2, TEK, TERF2, TFRC, TGFBR1, THNSL2, THY1, TNFRSF11A, TNFRSF12A, TNFRSF13B, TNFRSF14, TNFRSF18, TNFRSF1B, TNFRSF4, TNFRSF9, TOGARAM1, TP53, TRAIP, TRAT1, TRIM27, TRPT1, TRPV4, TTK, TYRO3, UBAP2L, UBE2V1, UBXN11, UFD1, UROS, USF2, USP16, USP2, USP53, VAV1, VCAN, VTI1B, WWC1, XRCC1, YJU2B, YWHAB, YWHAG, ZBTB43, ZFAND6, ZFP64, ZNF689
Column: 41388_2020_1372_MOESM2_ESM.xlsx-DyNeMo_result-hub_partner_geneid
Caption: To select candidates for in vivo shRNA screens we applied DyNeMo [2**1**]  Table S1

Genes (146): ABCA1, ABCB9, ABCC9, ABCD1, ABHD4, ACAA1, ACCS, ACD, ACOT2, ACP6, ACSS2, ADAM28, ADAM8, ADAMTS3, ADAP2, ADAT1, ADCY7, AIMP1, AKR7A2, ALK, ALMS1, AMOTL2, ANKRD1, ANLN, AP2A1, AP2M1, APC, APPL1, ARL16, ARL6IP5, ASPM, ASPSCR1, ATP6V0D1, ATP6V1D, ATP6V1E1, AZI2, B3GALT6, BMP1, BNIP1, BNIP5, BPGM, BRCA1, BTRC, C1orf50, C5AR1, CANX, CCDC154, CCL17, CCNA2, CCNE2, CCNH, CD8B, CDH11, CDK1, CDK2, CDK5, CDK7, CDKN1B, CDKN1C, CENPF, CFL2, CHEK2, CHRNB4, CTNNB1, DEK, DIAPH1, E2F1, E2F2, E2F3, EDEM1, EFNA5, ELP5, FAM107A, FERRY3, FXR2, GPATCH2L, ID2, ITGB1, KIF14, KIFBP, KLHL27, KRAS, LIN28A, LIN28B, LMTK1, MAD2L1, MAP2K6, MCL1, MDM2, MDM4, MIMS2, MSI2, MYCN, NCOA2, NHERF2, NME2, OXA1L, PABPC1, PIK3R1, PLD2, PNP, PRKCI, PRKCZ, RAD50, RAD51, RASSF1, RBL1, RBL2, RITA1, RMP64, RXRG, SDHB, SIAH1, SKP2, SMIM8, SPTB, SRC, SRF, STAT6, SUFU, TAF13, TANK, TARBP2, TCF12, TEDC1, TERB1, TFDP2, THRB, TJP1, TLX3, TMEM230, TNK2, TP73, TRAF2, TRIP13, TRPM7, TSPO2, UBE2V2, UNC119, UPF3A, VCL, VPS25, WWP2, XRCC6, ZBTB16, ZC3H11D
Column: 41388_2020_1372_MOESM2_ESM.xlsx-gene_list_1st_screen-Gene_symbol; 41388_2020_1372_MOESM2_ESM.xlsx-1st_screen_normalized_reads-Unnamed_2; 41388_2020_1372_MOESM2_ESM.xlsx-in_vivo_Z_score_1st_screen-Gene_symbol
Caption: To select candidates for in vivo shRNA screens we applied DyNeMo [2**1**]  Table S1

Genes (49): ABCD1, ACAA1, ACCS, ACD, ACSS2, ADAT1, AIMP1, ANKRD1, AP2A1, APC, AQR, ARL6IP5, AZI2, BMP1, BPGM, BRCA1, CDH11, CDK11B, CFL2, COPB1, DEK, DIAPH1, ELP5, HNRNPC, ID2, KLHL27, MDM4, MSI2, MYCN, PABPC1, PLD2, PNP, PRPF38A, PRPF8, PSMA1, PSMB2, RAD50, RAD51, RAN, RITA1, RPS26, SF3A1, SKP2, TAF13, TFDP2, TJP1, TRIP13, VPS25, WBP11
Column: 41388_2020_1372_MOESM2_ESM.xlsx-2nd_screen_normalized_reads-Unnamed_2; 41388_2020_1372_MOESM2_ESM.xlsx-ratio_tumor_vs_T0_2nd_screen-Unnamed_2
Caption: To select candidates for in vivo shRNA screens we applied DyNeMo [2**1**]  Table S1

Genes (48): ABCD1, ACAA1, ACD, ACSS2, ADAT1, AIMP1, ANKRD1, AP2A1, APC, AQR, ARL6IP5, AZI2, BMP1, BPGM, BRCA1, CDH11, CDK11B, CFL2, COPB1, DEK, DIAPH1, ELP5, HNRNPC, ID2, KLHL27, MDM4, MSI2, MYCN, PABPC1, PLD2, PNP, PRPF38A, PRPF8, PSMA1, PSMB2, RAD50, RAD51, RAN, RITA1, RPS26, SF3A1, SKP2, TAF13, TFDP2, TJP1, TRIP13, VPS25, WBP11
Column: 41388_2020_1372_MOESM2_ESM.xlsx-summary_table_1st_2nd_screens-Unnamed_1
Caption: To select candidates for in vivo shRNA screens we applied DyNeMo [2**1**]  Table S1

Genes (15): ANKRD1, APC, AZI2, BPGM, BRCA1, ID2, MDM4, MYCN, PABPC1, PLD2, RAD50, RAD51, SKP2, TJP1, TRIP13
Column: 41388_2020_1372_MOESM2_ESM.xlsx-table_1-Unnamed_1
Caption: To select candidates for in vivo shRNA screens we applied DyNeMo [2**1**]  Table S1

Paper: PMC7391301
